Paper: PMC4969143
Source: Rummagene, which extracts columns of genes from supplementary tables. Genes are given as human symbols even where the study used another organism, and not in the table's order.

Column: v1.xml-Table_1-Gene
Genes (48): CCL13 CCL19 CCL2 CCL3 CCL5 CCL7 CCL8 CD4 CD40 CD74 CD80 CEBPA CSF1R CSF2 CXCL1 CXCL10 CXCL2 CXCL8 CXCR4 FAS FCER1A FCER2 FCGR1A HLA-DMA HLA-DPA1 ICAM1 IL10 IL12A IL12B IL16 IL6 IRF7 IRF8 ITGAM ITGB2 LRP1 LYN NFKB1 PTPRC RAC1 RPLP0 TAP2 THBS1 TLR1 TLR2 TLR7 TNF VCAM1
